Paper: PMC12035534
Source: Rummagene, which extracts columns of genes from supplementary tables. Genes are given as human symbols even where the study used another organism, and not in the table's order.

Column: gfae237.nxml-Table_2-Unnamed_2; gfae237_supplemental_file.pdf-1-Unnamed_2
Genes (13): C1QL1, RAB38, PLEKHA7, CAPS2, PRR5L, CSRNP1, SCARB1, NCOR2, FRMD4A, C4orf50, NEK6, DNAJC5B, NMT1

Column: gfae237_supplemental_file.pdf-63-Unnamed_6
Genes (8): LRRK1, CSRNP1, MYO1C, CAMTA1, ABCC1, NCOR2, FRMD4A, PACS2

Column: gfae237_supplemental_file.pdf-64-RUNX1
Genes (16): CLN8, HECW2, ZIC4, GRM4, NCAM2, FRMD4A, ZBTB16, ERAP1, CDH13, GPR4, NCOR2, CNNM4, LRRC8A, IRF2, CAMTA1, CACHD1

Column: gfae237_supplemental_file.pdf-65-IRF2
Genes (15): RUNX1, EBF1, CAMTA1, LRRC8A, MAT1A, ABCA1, CARS2, CDH13, PPFIA1, PPP2R2C, LRRK1, TRAPPC9, HDAC4, ZCCHC7, FRMD4A

Column: gfae237_supplemental_file.pdf-66-HIP1
Genes (10): HIP1, HDAC4, TRERF1, FRMD4A, PAPLN, ZMYM5, IFITM1, RINL, NFIC, CHIT1

Column: gfae237_supplemental_file.pdf-67-Discovery
Genes (16): NEK6, CCND3, NCOR2, SCARB1, PHRF1, NMT1, PLEKHA7, FRMD4A, RAB38, C4orf50, C1QL1, CAPS2, CSRNP1, PRR5L, DNAJC5B, ZSCAN29
